Paper: PMC9751206
Gene lists read by software from the paper's tables and supplementary files (Rummagene). Names were converted to human gene symbols, whatever the organism studied; row order is not kept.

Column: fcimb-12-1079297.nxml--Genes
Caption: sample using the 2−ΔΔCt method. Primers used for detecting ferroptosis markers were shown in **Table 1**  Primers used in this studyGPX4SLC7A11ACSL4FTH1COX2NOX4
Genes (6): ACSL4 FTH1 GPX4 MT-CO2 NOX4 SLC7A11
